Gene lists read by software from the paper's tables and supplementary files (Rummagene). Names were converted to human gene symbols, whatever the organism studied; row order is not kept.

Genes (9): PUM2, FXR1, CNOT4, MATR3, QKI, RBM28, MSI1, NOVA1, RBFOX1
Column: 13041_2018_Article_371.nxml--Protein_name
Caption: ranked according to their brain-specific expression levels and known roles in the brain. The **1**  Potential RNA binding proteins for the extended α-SYN 3′UTR. RBPs highly expressed in the human brain with their binding motifs in the extended α-SYN 3′UTRCELF4;BRUNOL4CELF5;BRUNOL5CELF6;BRUNOL6CNOT4FXR1HuR;ELAVL1MATR3MSI1NOVA1PUM2QKIRBFOX1RBM28

Paper: PMC5970512
